Gene lists read by software from the paper's tables and supplementary files (Rummagene). Names were converted to human gene symbols, whatever the organism studied; row order is not kept.

Genes (75): ABCA1, ABCC4, ADAMTS9, AKT1, ANXA1, APC2, APP, ARG1, BAMBI, BMP4, BTN2A2, CACNA2D2, CCT2, CD44, CITED2, CLASP1, DACT1, EDEM1, EDEM3, EGF, ERRFI1, FER, FERMT1, FGFR2, FRMD4B, GPAM, GRHL2, HAS2, HMGB1, HMGCR, IFI16, IFNL1, IL4, JUN, KANK1, KDR, KIF2B, KLF4, MAP3K4, MEF2C, MYB, MYC, NDE1, NR2F2, NTRK2, NVL, OXTR, PAK1, PARD3, PARM1, PDZRN3, PINX1, POT1, PPARG, PPARGC1A, PTN, PTPRM, PTPRR, RC3H1, ROCK1, SEMA5A, SIPA1L3, SOX9, SP3, SRC, SULF1, SULF2, TBX21, TRIB1, TSHR, TUBGCP5, UNC13A, UTRN, WNT5A, WT1
Column: 41467_2025_64631_MOESM4_ESM.xlsx-SupData2_eSNP_Gogene_HR-Hazard_Ratio_of_genes_of_GO_terms_associated_with_eSNPs

Genes (210): AHCTF1, AHR, AR, ARID3B, ARID5A, ARID5B, ARNT, ARNT2, ATF1, ATF2, ATF4, ATF6, ATF7, ATOH8, BARX2, BATF, BHLHE40, BPTF, CDC5L, CEBPA, CEBPB, CEBPD, CEBPG, CIC, CREB1, CUX2, DBP, DDIT3, DNAJC21, E2F4, E2F5, E4F1, ELF4, ENO1, ESR1, ESRRA, ETS2, ETV6, FOS, FOSB, FOSL1, FOSL2, FOXA1, FOXC1, FOXF1, FOXF2, FOXJ2, FOXJ3, FOXK1, FOXK2, FOXN2, FOXN3, FOXO1, FOXO3, FOXO4, FOXO6, FOXP1, FOXQ1, FUBP1, GMEB1, GMEB2, GRHL1, HES1, HEY2, HIC1, HINFP, HLF, HMG20B, HMGA1, HNF1B, HOXA10, HOXA11, HOXA13, HOXA2, HOXA3, HOXA6, HOXA9, HOXB13, HOXB7, HOXD10, HOXD11, HOXD13, HOXD4, HOXD8, HOXD9, HSF1, ID4, IRF5, IRF6, IRX3, IRX4, IRX5, JDP2, JUN, JUNB, JUND, KDM2B, KLF13, KLF15, LMO2, MAFB, MAFF, MAFG, MAFK, MAX, MAZ, MBD1, MECOM, MEF2A, MEF2B, MEF2C, MEF2D, MESP1, MGA, MITF, MLX, MLXIPL, MSX1, MYPOP, NAIF1, NFE2L2, NFIA, NFIB, NFIL3, NFKB1, NFKB2, NKX3-1, NR1D1, NR2F1, NR2F6, NR3C1, NR4A1, NR4A2, NRF1, OSR1, OSR2, PBX2, PGR, PHF21A, PITX1, POU2F1, POU5F1, POU6F1, PRDM11, PRRX1, PRRX2, PURA, RARA, RARB, RARG, RFX5, RORA, RXRA, RXRB, SETBP1, SIX1, SIX2, SIX5, SMARCC1, SMARCC2, SNAI1, SNAI2, SOX12, SOX13, SOX15, SOX17, SOX18, SOX4, SOX7, SOX9, SP4, SP8, SPDEF, SREBF1, SREBF2, STAT5B, TBP, TBX1, TBX2, TBX3, TBX4, TBX5, TCF3, TCF4, TCF7, TCFL5, TEAD3, TEF, TFAP2C, TFDP1, THRB, TP63, TP73, TWIST1, USF2, YY1, ZBTB16, ZBTB18, ZBTB6, ZEB1, ZFHX3, ZFX, ZNF143, ZNF232, ZNF32, ZNF35, ZNF524, ZNF652, ZNF76, ZSCAN16
Column: 41467_2025_64631_MOESM4_ESM.xlsx-SupData3_gained_TFBS-TFBSs_enriched_at_gained_eSNP_sites

Genes (141): ABCC6, ADAMTS16, ADAMTS9, ADGRL3, ADGRL4, ADRA2A, AEBP2, ALG10B, ANKRD30B, AQP4, ARHGAP23, B3GALT1, B3GAT2, BANK1, BLID, BNC2, C21orf91, C4orf33, CBLN4, CD47, CHRM3, CHRM5, CHSY3, CNTN6, COMMD10, COPS8, CSMD1, CTNNA3, CTNND2, CXADR, CYP26B1, DMRTB1, ECT2, EPHA3, EPHA6, ERBB4, ERC1, EXT1, FAT4, FMNL2, FSTL5, FTMT, GAB2, GALNT5, GALNTL6, GATB, GBE1, GK2, GOLIM4, GPC6, GPHN, GPM6A, GRM7, GTF2A1, HEMK2, HNRNPA3, HTR1F, IL15, IMPG1, ITM2B, KCNA4, KCNIP4, KCNT2, KCNV1, LCORL, LGR4, LRMDA, LRRC66, LSAMP, LUZP2, LYPLAL1, MAN2A1, MANEA, MBIP, MCPH1, MPDZ, MSR1, MYC, MYO3A, MYOCD, MYOM2, MYRIP, NAALADL2, NAT8, NBAS, NCAM2, NELL1, NETO1, NKX6-1, NXPH1, OCA2, OLFM3, OXR1, PAN3, PAQR3, PAX1, PCDH7, PLEK2, POC5, PRDM9, PRL, PRR20C, PTPRM, PTPRZ1, PXDNL, RASGRP1, RGS18, RHEB, ROBO2, RSL24D1, RUNX1, SASH1, SHANK2, SLC12A2, SLC16A7, SLC34A2, SLC35B3, SLC4A4, SNRPC, SNTG1, SNX13, STAC, STK17B, TCF21, TFAP2C, THSD7B, TIGD2, TP53TG3D, TRIB2, TRPS1, TSSK1B, TTLL7, UBE3A, ULK4, UNC5C, VAC14, VEGFC, XPNPEP1, XPO4, ZBED4, ZNF804A
Column: 41467_2025_64631_MOESM4_ESM.xlsx-SupData4_gained_eSNP-Unnamed_7

Genes (221): AHCTF1, AHR, AR, ARID3B, ARID5A, ARID5B, ARNT, ARNT2, ATF1, ATF2, ATF4, ATF7, ATOH8, BARX2, BATF, BBX, BHLHE40, BHLHE41, BPTF, CEBPA, CEBPB, CEBPD, CEBPG, CENPB, CLOCK, CREB1, CREB3, CREM, CUX2, CXXC1, DBP, DDIT3, DNAJC21, E2F3, E2F4, ENO1, ESR1, ESRRA, ETV3, ETV6, EVX1, FOS, FOSB, FOSL1, FOSL2, FOXA1, FOXC1, FOXF1, FOXF2, FOXJ2, FOXJ3, FOXK1, FOXK2, FOXN2, FOXN3, FOXO1, FOXO3, FOXO4, FOXO6, FOXP1, FOXQ1, FUBP1, GMEB1, GMEB2, GRHL1, GZF1, HES1, HEY1, HEY2, HINFP, HIVEP1, HLF, HMBOX1, HMG20B, HMGA1, HNF1B, HOMEZ, HOXA10, HOXA11, HOXA13, HOXA3, HOXA4, HOXA5, HOXA9, HOXB13, HOXB2, HOXB7, HOXD10, HOXD11, HOXD13, HOXD4, HOXD8, HOXD9, HSF1, ID4, IRF5, IRF6, IRF9, IRX4, JDP2, JUN, JUNB, JUND, KLF15, KLF2, LMO2, MAFF, MAFG, MAX, MAZ, MBD1, MECOM, MEF2A, MEF2B, MEF2C, MEF2D, MEOX1, MESP1, MGA, MITF, MLX, MLXIPL, MNT, MSX1, MYPOP, NFE2L2, NFIA, NFIB, NFIL3, NFKB1, NFKB2, NKX3-1, NPAS2, NR1D1, NR2C1, NR2F1, NR2F6, NR3C1, NR3C2, NR4A1, NR4A2, NRF1, OVOL2, PAX9, PBX2, PGR, PHF21A, PITX1, POU2F1, POU5F1, POU6F1, PRRX1, PRRX2, PURA, RARA, RARB, RARG, RFX5, RORA, RORB, RUNX2, RXRA, RXRB, SETBP1, SIX2, SIX5, SMAD2, SMARCC1, SNAI1, SNAI2, SOX12, SOX13, SOX15, SOX17, SOX18, SOX2, SOX4, SOX7, SOX9, SP4, SP8, SREBF1, SREBF2, STAT5B, TBP, TBX1, TBX2, TBX3, TBX4, TCF12, TCF3, TCF4, TCF7, TCFL5, TEAD3, TEF, TFAP2C, TFDP1, THRA, THRB, TP63, TP73, TWIST1, USF2, YY1, ZBTB16, ZBTB18, ZBTB33, ZBTB6, ZEB1, ZFHX3, ZFP3, ZFX, ZNF143, ZNF232, ZNF32, ZNF35, ZNF524, ZNF652, ZNF76, ZSCAN16
Column: 41467_2025_64631_MOESM4_ESM.xlsx-SupData5_lost_TFBS-TFBSs_enriched_at_lost_eSNP_sites

Genes (177): ABCA8, ADAM18, ADAMTSL1, ADGRL3, ADGRL4, ADRA2A, AGBL1, AGO2, AHI1, AKAP12, ANAPC4, ANKRD7, APOA1, APOB, ARHGAP5, ARL4C, ATP11B, BAX, BMP2, BMP2K, BRINP1, C17orf78, C21orf91, CADM2, CD109, CDH18, CDH9, CELA3A, CLRN1, CLTCL1, CLYBL, CNTLN, CPS1, CRIM1, CSMD1, CTBP2, CTNND2, DAGLB, DDHD1, DDX18, DEFB123, DEFB131A, DGKB, DHFR2, DKK2, DLGAP1, DMRT1, DMRTA1, DNAH14, DNAH9, DSEL, EFEMP1, EGF, EMCN, EPB41L4A, ERBB4, EYA2, FBXL20, FGFR2, FOXA2, FUT9, GALNT7, GALNTL6, GLI3, GPR151, GSDMC, HEMK2, HTR1E, IL6ST, INPP4B, IPMK, ISX, ITGA1, ITM2B, KATNAL1, KCNC2, KCND2, KCNIP4, KCNT2, KIF2B, LAMA2, LDLRAD3, LMOD3, LRFN5, LRMDA, LRRC4C, LRRTM3, LRRTM4, LRTM1, LSAMP, LY75-CD302, MACIR, MAGI2, MAN2A1, MAP4K3, MAT2B, MDFIC, MINAR2, MPHOSPH6, MRPS10, MYOM2, MYRIP, NAALADL2, NEGR1, NEK10, NKAIN3, NLRP12, NPAP1, NPVF, NRG3, NRXN3, OR4K15, OXTR, PABPC4L, PARD3, PAX6, PCDH17, PCDH7, PCED1B, PCLO, PCMTD1, PDE12, PIK3C3, PLCH1, POC5, PRR20C, PTH2R, PTPRD, RAP2B, RBFOX1, RBMS3, RBP2, RGMA, SAMSN1, SCLT1, SEMA3D, SEMA6A, SERPINB8, SFMBT1, SIM2, SLC24A2, SLC8A1, SLITRK3, SMARCAD1, SMC1B, SNTG1, SNX19, SORCS1, SOX14, SOX9, STEAP1, STOX2, STXBP6, SUCLG1, SYNE2, TAFA5, TBC1D32, TBC1D3F, TCF21, TENM2, THAP6, THBS1, TINAG, TMEM132C, TMEM168, TMEM200C, TRPS1, TSLIG3A, TUBA3D, TUSC3, TVP23A, TYRP1, USP25, WWOX, XIRP2, ZFPM2, ZNF233
Column: 41467_2025_64631_MOESM4_ESM.xlsx-SupData6_lost_eSNP-Unnamed_7

Genes (23): BMP2, CHD7, CITED2, ETV1, FOXA2, HGF, HMGB1, HPSE, IFI16, IGFBP3, IL15, IL23R, ITGA6, KLHL24, MYC, NTRK2, PIK3CA, PITX2, PTPRO, SLC12A2, SOX2, STMN2, TMEM45A
Column: 41467_2025_64631_MOESM4_ESM.xlsx-SupData8_eSNP_cancerSEAHR-Hazard_Ratio_of_genes_of_each_cancerSEA_signaures

Genes (191): AHCTF1, AHR, AR, ARID3B, ARID5A, ARID5B, ARNT, ARNT2, ATF2, ATF4, ATF6, ATOH8, BARX2, BATF, BHLHE40, BPTF, CDC5L, CEBPA, CEBPB, CEBPD, CEBPG, CIC, CUX2, DBP, DDIT3, DNAJC21, E2F4, ELF4, ENO1, ESR1, ESRRA, ETS2, ETV6, FOS, FOSB, FOSL1, FOSL2, FOXA1, FOXC1, FOXF1, FOXF2, FOXJ2, FOXJ3, FOXK1, FOXK2, FOXN2, FOXN3, FOXO1, FOXO3, FOXO4, FOXO6, FOXP1, FOXQ1, FUBP1, GRHL1, HES1, HEY2, HIC1, HINFP, HMG20B, HMGA1, HNF1B, HOXA10, HOXA11, HOXA13, HOXA3, HOXA6, HOXA9, HOXB13, HOXB7, HOXD10, HOXD11, HOXD13, HOXD4, HOXD8, HOXD9, HSF1, ID4, IRF5, IRF6, IRX5, JDP2, JUN, JUNB, JUND, KLF15, LMO2, MAFB, MAFF, MAFG, MAFK, MAX, MAZ, MBD1, MECOM, MEF2A, MEF2B, MEF2C, MEF2D, MESP1, MGA, MITF, MLX, MLXIPL, MSX1, MYPOP, NFE2L2, NFIA, NFIB, NFIL3, NFKB1, NFKB2, NKX3-1, NR2F1, NR2F6, NR3C1, NR4A2, NRF1, OSR1, OSR2, PBX2, PGR, PHF21A, PITX1, POU2F1, POU3F1, POU3F2, POU5F1, POU6F1, PRRX1, PRRX2, PURA, RARA, RARB, RARG, RFX5, RORA, RXRA, SIX1, SIX5, SMARCC1, SMARCC2, SNAI1, SNAI2, SOX10, SOX12, SOX13, SOX15, SOX17, SOX18, SOX4, SOX7, SOX9, SP4, SP8, SPDEF, SREBF1, SREBF2, STAT5B, TBP, TBX1, TBX2, TBX20, TBX3, TBX4, TBX5, TCF3, TCF4, TCF7, TEAD3, TEF, TFAP2C, THRB, TP63, TP73, TWIST1, USF2, YY1, ZBTB16, ZBTB18, ZBTB6, ZEB1, ZFHX3, ZFX, ZNF143, ZNF232, ZNF32, ZNF35, ZNF524, ZNF76, ZSCAN16
Column: 41467_2025_64631_MOESM6_ESM.xlsx-Fig_5A-TF

Genes (184): AHCTF1, AHR, AR, ARID3B, ARID5A, ARID5B, ARNT2, ATF1, ATOH8, BARX2, BBX, BHLHE40, BHLHE41, BPTF, CEBPA, CEBPB, CEBPD, CEBPG, CUX2, DBP, DDIT3, DNAJC21, E2F3, E2F4, ENO1, ESR1, ESRRA, ETV3, ETV6, EVX1, FOSL1, FOSL2, FOXA1, FOXC1, FOXF1, FOXF2, FOXJ2, FOXJ3, FOXK1, FOXK2, FOXN2, FOXN3, FOXO1, FOXO3, FOXO4, FOXO6, FOXP1, FOXQ1, FUBP1, GRHL1, GZF1, HES1, HEY2, HIVEP1, HLF, HMBOX1, HMG20B, HMGA1, HNF1B, HOMEZ, HOXA10, HOXA11, HOXA13, HOXA3, HOXA4, HOXA5, HOXA9, HOXB13, HOXD10, HOXD11, HOXD13, HOXD4, HOXD8, HOXD9, HSF1, ID4, IRF5, IRF6, IRF9, IRX4, KLF15, LMO2, MAFF, MAFG, MAX, MAZ, MBD1, MECOM, MEF2A, MEF2B, MEF2C, MEF2D, MEOX1, MESP1, MITF, MLXIPL, MSX1, NFE2L2, NFIA, NFIB, NFIL3, NFKB1, NFKB2, NKX3-1, NR1D1, NR2C1, NR2F1, NR2F6, NR3C1, NR3C2, NR4A1, NR4A2, NRF1, PBX2, PGR, PHF21A, PITX1, POU2F1, POU3F1, POU3F2, POU5F1, POU6F1, PRRX1, PRRX2, PURA, RARA, RARB, RARG, RFX5, RORA, RUNX2, RXRA, RXRB, SNAI1, SNAI2, SOX10, SOX12, SOX13, SOX15, SOX17, SOX18, SOX2, SOX4, SOX7, SOX9, SP4, SREBF1, SREBF2, STAT5B, TBP, TBX1, TBX2, TBX20, TBX3, TBX4, TCF12, TCF3, TCF4, TCF7, TEAD3, TEF, TFAP2C, TFDP1, THRB, TP63, TP73, TWIST1, USF2, YY1, ZBTB16, ZBTB18, ZBTB6, ZEB1, ZFHX3, ZFP3, ZFX, ZNF143, ZNF232, ZNF32, ZNF35, ZNF524, ZNF652, ZNF76, ZSCAN16
Column: 41467_2025_64631_MOESM6_ESM.xlsx-Fig_5B-TF

Paper: PMC12635056
